Source: Rummagene, which extracts columns of genes from supplementary tables. Genes are given as human symbols even where the study used another organism, and not in the table's order.

Genes (2169): AAAS, AARS2, AASS, ABCA3, ABCB1, ABCB7, ABCB9, ABCG4, ABHD15, ABHD4, ABL1, ACAA2, ACACB, ACAD10, ACADL, ACADM, ACADS, ACAP3, ACO2, ACOX1, ACOX2, ACP2, ACSL4, ACSL6, ACTA2, ACTC1, ACTL6A, ACTN2, ACTR1A, ACTR2, ACVR1B, ACVR1C, ACVRL1, ACYP1, ADAM10, ADAM15, ADAM17, ADAM19, ADAM22, ADAM28, ADAM8, ADAMDEC1, ADAMTS1, ADAMTS15, ADAMTS7, ADAMTSL4, ADAP2, ADAR, ADCK2, ADCY2, ADCY6, ADCY8, ADGRA2, ADGRA3, ADGRL2, ADNP, ADRA1D, ADSL, AEBP1, AFAP1L1, AFG2B, AGA, AGGF1, AGO4, AGPAT1, AGPAT4, AGPAT5, AGTPBP1, AGXT2, AHCYL1, AHI1, AHSA1, AIFM1, AIFM3, AKAP11, AKAP9, AKT1, ALAS1, ALCAM, ALDH18A1, ALDH2, ALG11, ALG2, ALG6, ALOX12, ALOX5, AMBN, AMBRA1, AMHR2, AMOT, ANAPC1, ANAPC16, ANGEL2, ANGPT2, ANGPTL2, ANGPTL4, ANK3, ANKHD1, ANKRD13B, ANKRD13C, ANKRD27, ANKRD28, ANKRD46, ANKS3, ANKS4B, ANKZF1, ANPEP, ANTXR1, ANXA4, ANXA8, AP1B1, AP1G1, AP1M1, AP2A1, AP3M1, AP3M2, AP4B1, AP5M1, APAF1, APBA1, APEX1, APLP2, APOA5, APOBEC3F, APOC3, APP, APPBP2, APTX, AQP3, AQP9, ARAP1, ARAP2, ARAP3, AREG, ARF4, ARFIP1, ARGLU1, ARHGAP1, ARHGAP12, ARHGAP25, ARHGAP26, ARHGAP27, ARHGAP28, ARHGAP30, ARHGAP42, ARHGAP6, ARHGEF12, ARHGEF2, ARID1B, ARID4B, ARL1, ARMC1, ARMC7, ARNT, ARPC3, ARPC5, ARPP19, ARRDC2, ARRDC3, ARRDC4, ARVCF, ASAH2, ASB3, ASF1B, ASIC1, ASNS, ASPA, ASPHD2, ASPN, ASS1, ASTE1, ATAD1, ATAD2, ATF6, ATF7IP, ATG13, ATG4C, ATG4D, ATG7, ATL3, ATM, ATP11C, ATP13A1, ATP13A3, ATP1B1, ATP1B4, ATP2B1, ATP2C1, ATP5F1A, ATP5MC3, ATP5PB, ATP6V1A, ATP6V1B2, ATP6V1C1, ATP6V1D, ATP6V1G2, ATP7A, ATP8B2, ATP8B4, ATP9A, ATRN, ATRX, ATXN3, ATXN7, AUTS2, B3GAT1, B4GALT1, B4GALT5, B4GALT7, BACE1, BACH1, BAG1, BAG6, BAHD1, BAK1, BAMBI, BAP1, BAZ2A, BCAT2, BCCIP, BCKDK, BCL6, BCL9, BCL9L, BCLAF1, BCO2, BCORL1, BDH1, BDNF, BECN1, BEST4, BHMT2, BICC1, BICDL1, BIRC6, BMP1, BMP6, BMPER, BMPR2, BMX, BNIP3L, BOD1L1, BRCC3, BRD8, BRMS1L, BRPF1, BTAF1, BTBD10, BTBD7, BTF3, BTG3, BUB3, BUD13, C1QC, C1QTNF3, C22orf23, C4A, CA1, CA2, CA3, CAB39, CABIN1, CABLES1, CABLES2, CACNA1A, CACNA2D2, CACNB1, CACNB2, CACNB3, CADPS2, CALB1, CALB2, CALCR, CALCRL, CALD1, CALU, CAMK1, CAMKK2, CAND2, CANX, CAP1, CAP2, CAPN15, CAPN3, CAPN5, CAPN6, CAPRIN1, CAPS, CASD1, CASK, CASP3, CASP8AP2, CASS4, CAV1, CAV2, CBLN3, CBX4, CCDC120, CCDC136, CCDC22, CCDC28A, CCDC6, CCDC80, CCDC81, CCDC82, CCDC85A, CCDC88A, CCDC93, CCK, CCL19, CCL28, CCL3L1, CCL5, CCL8, CCN1, CCN2, CCNC, CCNE2, CCNG1, CCNJ, CCNK, CCR1, CCR7, CCT2, CCT7, CD109, CD151, CD164, CD1D, CD2, CD207, CD274, CD302, CD34, CD36, CD3D, CD3E, CD4, CD40, CD48, CD5, CD53, CD69, CD72, CD8A, CDC20, CDC25B, CDC37, CDC40, CDC42, CDC42BPB, CDC42BPG, CDC42SE1, CDC6, CDCA7, CDCA7L, CDCP1, CDH11, CDK13, CDK20, CDK6, CDK7, CDKAL1, CDKN2AIP, CDR2L, CDX2, CDYL, CEBPZ, CELF3, CENPI, CEP152, CEP164, CEP41, CEP55, CERS4, CETN3, CFL2, CFP, CHAF1B, CHCHD4, CHD1, CHD1L, CHFR, CHGB, CHI3L1, CHL1, CHM, CHRDL1, CHRNB2, CHST10, CHSY1, CHUK, CIB2, CILK1, CIMIP2B, CIRBP, CIT, CLCC1, CLDN18, CLEC17A, CLEC18A, CLIC5, CLIP1, CLK1, CLK2, CLK3, CLK4, CLMN, CLSTN2, CLTC, CLVS2, CMTM7, CNDP2, CNKSR3, CNN1, CNN3, CNNM2, CNNM3, CNOT1, CNOT6, CNOT6L, CNOT7, CNP, CNPY3, COASY, COG2, COL7A1, COMT, COPA, COPG2, COPZ1, COQ3, CORO1C, COX7C, COXFA4L2, CP, CPD, CPNE1, CPNE3, CPNE5, CPOX, CPSF2, CRHR1, CRISP2, CRLF3, CRLS1, CRP, CRTC1, CRYAB, CSAD, CSDC2, CSF3, CSGALNACT1, CSGALNACT2, CSK, CSN2, CSNK1E, CSNK1G2, CSNK1G3, CSNK2A2, CSPP1, CSRNP1, CSRP2, CSTF1, CTCFL, CTDP1, CTIF, CTLA4, CTNNA2, CTNND1, CTTNBP2NL, CUEDC1, CUL2, CUL4A, CUX1, CWC22, CXCL11, CXCL12, CXCL16, CXCL2, CXCR4, CXCR6, CYB561, CYB5B, CYBB, CYP1A2, CYP2E1, CYP2R1, CYP39A1, CYP51A1, CYP7A1, CYRIB, CYTH2, CYTH4, DAB1, DAGLA, DBT, DCAF13, DCAF17, DCBLD1, DCT, DDHD1, DDHD2, DDOST, DDX18, DDX21, DDX24, DDX31, DDX3X, DDX42, DDX55, DDX6, DEAF1, DEF6, DENND10, DENND2D, DEPTOR, DESI2, DGAT1, DGCR2, DGKA, DGKZ, DHRS11, DHRS7, DHX15, DHX34, DHX58, DHX8, DIRAS3, DIS3, DKK3, DLD, DLG3, DLGAP5, DLL4, DLST, DMP1, DMTF1, DMTN, DNAJA1, DNAJA4, DNAJB12, DNAJB5, DNAJC10, DNAJC21, DNAJC5B, DNAJC6, DNMT1, DNTTIP2, DOCK10, DOCK5, DOK5, DOP1A, DPH3, DPH5, DPP10, DPP4, DPP8, DPY19L4, DPYS, DRG1, DRP2, DSN1, DST, DSTN, DSTYK, DTL, DTWD1, DTX4, DUOX2, DUSP1, DYNLL1, E2F7, ECI2, EDC3, EDN1, EDN3, EDNRA, EEA1, EEF1E1, EEF2K, EFEMP2, EFHC1, EFNB3, EFS, EFTUD2, EGLN1, EGR2, EIF2AK3, EIF2B1, EIF3E, EIF3M, EIF4A2, EIF4G3, EIF5B, ELAVL1, ELF1, ELF4, ELK1, ELMO1, ELMO3, ELP1, EMC3, EMC9, EML5, ENAM, ENDOD1, ENOPH1, ENPP1, ENPP7, ENTPD1, EP300, EPAS1, EPHA8, EPHB2, EPHB4, EPHX2, EPO, EPS15, EPS15L1, EPS8, ERCC4, ERGIC2, ERLIN1, ERLIN2, ERN1, ESD, ESF1, EVI5L, EXD2, EXOC2, EXOSC3, EXOSC5, EXTL3, EYA3, EZR, F11R, F2, F8, FA2H, FABP7, FADS3, FAF1, FAF2, FAM107A, FAM151B, FAM193B, FARP1, FAS, FAT1, FBLN7, FBXL5, FBXO21, FBXO3, FBXO30, FBXO32, FBXO6, FBXO7, FBXO9, FCAR, FCER1G, FCGR2B, FCHSD1, FCRLB, FERMT1, FERMT2, FGB, FGFR1, FGFR4, FHL3, FIBP, FICD, FITM2, FKBP15, FKBP4, FKTN, FLVCR1, FMO1, FMO5, FMR1, FN1, FNBP1, FNBP1L, FNDC3B, FNTB, FOS, FOXI1, FOXM1, FOXP3, FOXP4, FRK, FRMD4B, FRMD6, FRMD8, FRS3, FRZB, FSCN3, FSHB, FSTL4, FTL, FUCA2, FUNDC2, FUOM, FUT8, FXR2, FYB1, FYCO1, G3BP1, GABBR1, GABRG2, GAD2, GAL, GAL3ST1, GALK2, GALM, GALNT10, GALNT16, GALNT2, GALNT3, GALNT7, GAN, GANC, GARNL3, GASK1B, GATA2, GATA3, GATAD2A, GATM, GBA1, GBP1, GCC2, GCHFR, GCK, GCLC, GDF2, GEM, GEMIN5, GFAP, GGA2, GGA3, GGNBP2, GGT1, GGT5, GGTA1, GHDC, GHITM, GINS3, GK, GLB1L2, GLDN, GLI2, GLMN, GLRA2, GLRX3, GLTP, GLUD1, GMDS, GMIP, GMPPB, GNA14, GNA15, GNAI2, GNAS, GNMT, GNPDA1, GNPNAT1, GNPTAB, GOLGB1, GOLIM4, GOLT1B, GORASP2, GPC4, GPD1, GPKOW, GPN3, GPR156, GPR180, GPR26, GPR3, GPR37, GPSM3, GPX2, GRAMD1A, GRAMD1B, GRAMD2A, GRB10, GRB7, GREB1L, GRK2, GRK5, GRM3, GSDME, GSTA4, GTF2A1, GTF2H1, GTF2H3, GTF2H4, GTF2I, GTF3C3, GUCY1B1, GUCY2C, GXYLT2, GYS1, GYS2, GZMA, HABP2, HACD3, HACL2, HAPLN1, HAUS2, HAUS5, HBB, HBEGF, HCFC2, HCRTR1, HDDC3, HEATR5A, HEATR5B, HEBP1, HELLS, HELZ, HERC1, HERC3, HEXA, HEXB, HEY1, HEY2, HHAT, HHEX, HIP1, HIPK3, HIVEP1, HIVEP2, HMBOX1, HMG20A, HMGA1, HMGB1, HMGCS1, HNF1A, HNF4A, HNRNPA1, HNRNPH3, HOGA1, HOMER1, HOOK1, HOOK2, HOXA3, HOXA5, HOXD13, HPS1, HPS4, HPS5, HPX, HR, HRG, HS3ST6, HSD11B1, HSD11B2, HSDL2, HSF2, HSP90AA1, HSP90AB1, HSPA4, HSPA9, HSPD1, HTR7, HVCN1, HYAL1, HYAL3, HYOU1, IBA57, IBTK, ICAM1, ICAM3, ICMT, ID1, IDE, IDH2, IDH3A, IDO1, IFI30, IFITM1, IFNG, IFT74, IGF1, IGF1R, IGF2BP2, IGF2R, IGFBP1, IGSF1, IGSF3, IGSF8, IKBKB, IKBKE, IKBKG, IL10, IL10RA, IL12A, IL12B, IL12RB1, IL12RB2, IL13RA1, IL15, IL19, IL1A, IL21, IL27RA, IL4R, IL7, IL7R, ILF3, INA, ING3, INO80, INPP1, INPP4A, INPP5A, INSIG1, INSR, INTS6, INTS6L, INTS8, INTS9, INTU, IP6K1, IPO5, IPO8, IQSEC2, IRAK4, IRF1, IRF6, ISM1, ITFG2, ITGA2, ITGA3, ITGA4, ITGA5, ITGA8, ITGAE, ITGAV, ITGB1, ITGB3, ITM2A, ITM2C, ITPK1, ITPKC, ITSN2, IVD, JADE1, JADE3, JAG1, JAK2, JAK3, JMJD1C, JMJD4, JPH4, JUP, KANK3, KARS1, KAT2A, KAT5, KAT6B, KAT7, KAT8, KATNB1, KAZN, KCNB1, KCNG3, KCNH4, KCNJ14, KCNJ9, KCNN4, KCNQ5, KCNT2, KCTD3, KDELR3, KDM1A, KDM1B, KDM3A, KDR, KEAP1, KHNYN, KIAA1671, KIF11, KIF13B, KIF15, KIF16B, KIF1C, KIF3A, KIFAP3, KIRREL1, KIRREL3, KIT, KLF1, KLF4, KLHL22, KLHL24, KLHL42, KLKB1, KLRF1, KPNA5, KPNA7, KPTN, KRR1, KRT34, KRT82, KRT85, KSR1, KYAT1, KYAT3, L1CAM, L2HGDH, L3MBTL3, LACC1, LACTB, LACTB2, LAMA4, LAMP1, LAMP2, LARP4B, LARP6, LDHA, LDHD, LDLRAP1, LEAP2, LEF1, LEPROT, LETM1, LGMN, LGR6, LHX8, LIFR, LIMD2, LIMS1, LIN54, LIN7B, LIPA, LIPG, LMAN1L, LMAN2, LMBR1L, LMBRD1, LMNB1, LMO4, LNPEP, LONRF1, LONRF3, LPAR2, LPAR3, LPCAT1, LPCAT2, LPCAT4, LPIN1, LRAT, LRCH2, LRFN2, LRP11, LRP12, LRP6, LRP8, LRRC32, LRRC41, LRRC57, LRRC66, LRRC7, LRRK2, LSM3, LY9, LYPD1, LYSMD2, LYST, LYZ, M6PR, MACF1, MAGED1, MAGED2, MAGI3, MAGT1, MAK16, MAL2, MAML1, MAN2A1, MAP1B, MAP1LC3A, MAP1LC3B, MAP1S, MAP2, MAP3K1, MAP3K14, MAP4K2, MAP7D1, MAPK1, MAPK10, MAPK4, MAPK6, MAPK9, MAPKAPK3, MAPKBP1, MAPRE1, MARVELD3, MASP1, MAT1A, MATK, MATN2, MAVS, MBIP, MBNL1, MBNL3, MBOAT4, MBOAT7, MBTPS1, MCM7, MCMBP, MCOLN2, MDFI, ME1, MED12, MED14, MED21, MEGF8, MEGF9, MELK, MEMO1, MEOX2, MEP1A, MEST, METTL13, METTL25B, MFGE8, MFN2, MFSD2A, MFSD6, MGAT4C, MGAT5B, MIA2, MID1, MINPP1, MKI67, MKRN1, MKS1, MLLT11, MLLT3, MMAB, MMD, MME, MMP14, MMP15, MMP19, MMP25, MMP9, MMS19, MMUT, MOCS2, MOSPD1, MOSPD2, MOXD1, MPHOSPH8, MPND, MPZL1, MRC1, MRI1, MRM1, MRPL13, MRPL18, MRPS11, MRPS26, MRPS28, MRPS35, MRS2, MRTO4, MS4A2, MSH2, MSH3, MSL1, MSL3, MSMO1, MSN, MSS51, MST1, MTCH1, MTF2, MTFMT, MTHFD1, MTHFR, MTMR1, MTMR10, MTMR11, MTMR14, MTMR2, MTMR3, MTMR7, MTR, MTREX, MTRF1, MTTP, MUC1, MUC13, MUS81, MX1, MYB, MYCBP, MYD88, MYLIP, MYO1B, MYO6, MYOC, MYOD1, MYOM1, MYSM1, N4BP1, N4BP2, NAA15, NAA35, NAA50, NABP1, NACC1, NADK2, NAMPT, NAP1L1, NAPA, NARF, NAT10, NAT9, NAV1, NAXE, NBAS, NCALD, NCAPG, NCAPH2, NCLN, NCOA1, NCOA4, NCOA5, NCOA6, NCOA7, NCSTN, NDST2, NDST3, NDUFA6, NDUFB8, NDUFB9, NDUFC1, NEFL, NEK2, NEK3, NEK6, NEK9, NELFE, NF1, NFATC2, NFATC2IP, NFKBIA, NFYA, NFYB, NGLY1, NHS, NIP7, NKTR, NLN, NME3, NMT1, NNAT, NOC3L, NOC4L, NOLC1, NOP56, NOTCH4, NOVA2, NOX4, NPC1, NPC1L1, NPC2, NPEPL1, NPTN, NPY1R, NQO1, NR1I2, NR2C2, NR2E1, NR2F2, NR2F6, NRDC, NRP1, NSFL1C, NSMAF, NSMCE4A, NSUN6, NT5DC1, NTM, NTNG2, NUDT18, NUP133, NUP160, NUP43, NUP98, OAS2, OAT, OAZ2, OCRL, ODF2, OGFOD2, OGT, OIT3, OLA1, OLFM3, OLR1, OPALIN, ORM1, ORMDL1, OSBP, OSBPL1A, OSGEPL1, OSTF1, OSTN, OTC, OTUB1, OTUD7B, P2RX7, P3H2, P3H4, P4HTM, PA2G4, PAAF1, PAF1, PALB2, PAM, PANX2, PAQR7, PAQR8, PARP11, PARP12, PARP6, PARP8, PAX5, PBK, PCDH17, PCF11, PCOLCE2, PCSK1, PCSK7, PCYT1A, PDCD10, PDE4A, PDE8B, PDIA6, PDK3, PDK4, PDPK1, PDSS1, PDZD11, PDZD4, PDZK1IP1, PDZRN3, PEAR1, PECAM1, PES1, PEX3, PEX6, PFDN4, PFDN6, PGK1, PGM1, PGM2, PGR, PGRMC1, PGRMC2, PHF12, PHF7, PHGDH, PHKA2, PHKG2, PHLDB3, PHLPP1, PHYKPL, PI4K2A, PIAS3, PICALM, PICK1, PIGA, PIGV, PIK3AP1, PIK3CD, PIK3IP1, PIK3R3, PIK3R5, PIKFYVE, PIM1, PIN1, PINK1, PIP4K2A, PIP4P1, PISD, PITPNB, PITPNM2, PITPNM3, PKD1, PKM, PKN2, PKN3, PLA1A, PLA2G12B, PLA2G2F, PLA2G7, PLAA, PLAC9, PLAGL1, PLAT, PLAU, PLCB2, PLCD3, PLCD4, PLD4, PLEKHA3, PLEKHA5, PLEKHB1, PLEKHD1, PLEKHG3, PLEKHG5, PLEKHH1, PLEKHM1, PLIN2, PLIN5, PLK2, PLK4, PLN, PLP1, PLP2, PLPP2, PLS3, PLXND1, PMEPA1, PMF1, PMP2, PMS2, PNLIP, PNLIPRP2, PNPLA2, PNPLA6, POC5, POFUT1, POGK, POGZ, POLH, POLK, POLL, POLM, POLR1H, POLR3D, POLR3E, POLR3GL, POLR3H, POPDC2, POSTN, POT1, POU3F4, POU5F1, PPARG, PPFIBP1, PPP1CB, PPP1R10, PPP1R13B, PPP1R14D, PPP1R16B, PPP1R3C, PPP2CB, PPP2R5A, PPP2R5B, PPP2R5D, PPP3CB, PPP4R3A, PPP4R3B, PPP6C, PPP6R2, PPT2, PPWD1, PRAF2, PRDM1, PRDM15, PRELID3B, PREP, PRF1, PRKAA2, PRKAB1, PRKACA, PRKAG1, PRKD3, PRKG1, PRKG2, PRKRA, PRMT8, PRPF19, PRPF38B, PRPF40A, PRPS2, PRPSAP1, PRR14L, PRRC2C, PRRG4, PRRT2, PRSS12, PRSS36, PSAP, PSEN1, PSMA4, PSMC3, PSME1, PSME4, PSORS1C2, PSRC1, PTBP1, PTCD3, PTCHD1, PTEN, PTGFR, PTGFRN, PTGIS, PTGS1, PTHLH, PTK2B, PTPN1, PTPN4, PTPRC, PTPRK, PTPRN, PUM1, PUM2, PXK, PYGO2, RAB10, RAB11B, RAB11FIP4, RAB1A, RAB22A, RAB24, RAB27A, RAB28, RAB2A, RAB32, RAB33A, RAB34, RAB3A, RAB3IP, RAB5C, RAB6A, RAB8A, RAD21, RAD23B, RAD51C, RAD52, RAD9A, RAI14, RALGAPB, RALY, RAN, RANBP17, RANBP9, RAPGEF6, RASAL1, RASGEF1A, RASGRP1, RASGRP3, RB1, RBBP6, RBFA, RBM17, RBM19, RBM27, RBM38, RBM41, RBM45, RBM4B, RBM6, RBMX, RBP2, RCAN1, RCBTB2, RCSD1, RDH12, REG4, RELA, RELT, REPS1, REST, REV1, RFC5, RFX1, RFX5, RGL2, RGMA, RGP1, RGS14, RGS18, RGS2, RGS4, RGS5, RHBDL2, RHO, RHOB, RHOBTB1, RHOF, RIMS2, RINT1, RIOK2, RIPK1, RMND5A, RMND5B, RNF10, RNF111, RNF25, RNF38, RNF44, RNFT2, ROBO4, ROCK2, ROR1, ROR2, RORA, RPA1, RPIA, RPL26L1, RPL30, RPL35, RPN1, RPP30, RPRD1B, RPS11, RPS4X, RPS6KA3, RPS6KB1, RPS6KB2, RPS6KL1, RPUSD4, RRAGC, RREB1, RRM1, RRM2B, RSF1, RSPH3, RTN4, RUFY1, RUFY2, RUNX1, RUNX1T1, RUSC2, RYK, S100A11, S100A12, S100A16, SAAL1, SAFB, SALL4, SAMD8, SAR1A, SARAF, SARDH, SART3, SATB1, SAV1, SBF1, SCAF11, SCARA5, SCARB2, SCD, SCD5, SCG3, SCGN, SCML2, SCYL1, SCYL3, SDAD1, SDC2, SDF2L1, SDHD, SDS, SEC14L2, SEC14L3, SEC23A, SEC24A, SEC24C, SEC61A1, SEC63, SECISBP2, SELE, SELENBP1, SELENOK, SELL, SELP, SEMA3B, SEMA3F, SEMA4D, SEMA4F, SEMA6A, SENP1, SENP5, SERPINB6, SERPINB7, SERPING1, SET, SETD6, SETDB1, SEZ6L, SF3A1, SFMBT1, SFRP5, SFT2D1, SFTPA1, SFTPB, SFXN1, SGCA, SGK3, SGMS2, SGPL1, SGTA, SH2B1, SH2B3, SH2D3C, SH3GLB2, SH3KBP1, SHE, SHOC2, SHPK, SHQ1, SIAE, SIDT2, SIPA1L1, SIPA1L3, SIRT3, SIX1, SIX4, SKIC3, SLAMF1, SLAMF9, SLC12A1, SLC13A1, SLC15A1, SLC15A3, SLC16A12, SLC16A5, SLC16A7, SLC16A9, SLC1A1, SLC22A12, SLC22A15, SLC22A2, SLC22A3, SLC25A13, SLC25A15, SLC25A19, SLC25A25, SLC25A27, SLC25A32, SLC25A36, SLC25A43, SLC26A6, SLC27A2, SLC28A3, SLC29A1, SLC33A2, SLC35B2, SLC35B3, SLC35D2, SLC35E1, SLC35F3, SLC35F5, SLC37A4, SLC38A6, SLC39A14, SLC39A5, SLC3A1, SLC4A1, SLC4A10, SLC4A1AP, SLC4A4, SLC5A1, SLC66A1, SLC6A12, SLC6A8, SLC7A10, SLC7A7, SLC8A3, SLC9A1, SLCO1A2, SLCO6A1, SLITRK3, SLK, SMAD1, SMAD7, SMAP1, SMAP2, SMARCA1, SMARCAD1, SMARCD2, SMC2, SMC3, SMC6, SMO, SMPD4, SMPDL3A, SMU1, SMYD2, SNAP23, SNAP91, SNCB, SNTB1, SNU13, SNUPN, SNX16, SNX21, SNX32, SNX33, SORD, SOX10, SP3, SPAG6, SPARCL1, SPATA7, SPDYA, SPG21, SPOPL, SPP1, SPRYD7, SPTB, SPTLC3, SQLE, SQOR, SRF, SRI, SRPRA, SRPX, SRSF1, SRSF11, SSB, SSBP2, ST3GAL1, ST6GALNAC2, ST8SIA4, STAC2, STAG2, STAG3, STARD10, STARD3, STARD7, STAT5B, STC1, STEAP4, STIM2, STING1, STK16, STK38, STMN2, STN1, STOML1, STOX2, STRN, STT3A, STT3B, STX16, STX6, STXBP3, STXBP5, STYK1, SUCLG2, SUDS3, SUMF1, SUPT7L, SUPV3L1, SUSD1, SUSD6, SV2A, SV2B, SYDE1, SYMPK, SYN1, SYNJ1, SYNPO2, SYP, SYT1, SYT13, SYT3, TAB3, TACO1, TACR3, TAF11, TAF1B, TAF2, TAF4B, TAGAP, TANC1, TANGO2, TANK, TAOK1, TARS3, TAS1R3, TATDN2, TBC1D10B, TBC1D10C, TBC1D15, TBC1D22B, TBC1D4, TBC1D9B, TBCCD1, TBX18, TBX3, TC2N, TCEA1, TCF19, TCHP, TCN2, TCP1, TCTN1, TDG, TDP2, TEC, TEK, TERF2, TERF2IP, TES, TFAP2A, TFAP2C, TFEB, TFRC, TG, TGFBR1, TGFBR3, THBD, THBS1, THOC2, THOP1, THSD4, THY1, TIAL1, TIMM44, TIMP2, TJP2, TLK1, TLK2, TLR2, TLR4, TLR9, TM2D2, TM7SF2, TM7SF3, TM9SF3, TM9SF4, TMCO6, TMEFF2, TMEM101, TMEM130, TMEM131, TMEM168, TMEM183A, TMEM209, TMEM33, TMEM59L, TMEM63A, TMEM63B, TMOD3, TMPO, TMSB10, TMSB4X, TMX3, TNF, TNFRSF1A, TNFSF13B, TNIP1, TNPO2, TOMM20, TOPORS, TPCN1, TPM3, TPR, TPRG1L, TPST2, TPX2, TRA2A, TRAF2, TRAF7, TRAFD1, TRAK1, TRAK2, TREM1, TRIM27, TRIM29, TRIM35, TRIM36, TRIM40, TRIM55, TRIT1, TRMT10B, TRMT2A, TRMT6, TRPA1, TRPC3, TRPC4AP, TRPM7, TRPM8, TRRAP, TRUB2, TSC2, TSC22D2, TSEN2, TSPAN1, TSPAN12, TSPAN6, TSPAN9, TSPOAP1, TSR2, TSTD2, TTC28, TTC4, TTC5, TTC8, TTF2, TTI1, TTL, TTYH2, TUBB1, TUBB2A, TUT4, TUT7, TXNIP, TXNRD1, TXNRD2, TYK2, TYRO3, TYSND1, UAP1, UBA6, UBA7, UBASH3B, UBE2W, UBE3B, UBE4A, UBOX5, UBQLN4, UBR1, UBR7, UBXN8, UCP3, UEVLD, UFC1, UFD1, UGP2, UGT1A3, UHRF1, ULBP1, ULK3, UNC5B, UPB1, UPK1B, UPRT, URB2, URM1, UROC1, USF1, USP1, USP12, USP13, USP15, USP18, USP19, USP30, USP36, USP43, USP47, UTP18, UTP25, UTRN, UXS1, VAPB, VASH1, VAT1L, VAV2, VBP1, VCAM1, VCAN, VCL, VCP, VEGFA, VEGFD, VEZF1, VEZT, VLDLR, VNN2, VPS13B, VPS18, VPS26B, VPS36, VPS37A, VPS39, VPS41, VPS72, VSIG10, VWA5A, WDFY3, WDR20, WDR26, WDR47, WDR48, WDR75, WEE1, WHAMM, WHR1, WLS, WNK1, WNT2B, WNT4, WRAP73, XAB2, XIRP2, XPC, XPNPEP2, XPO4, XPO7, XPR1, XRCC5, XRN1, XRN2, YIPF3, YWHAB, YWHAZ, ZBTB10, ZBTB11, ZBTB2, ZBTB24, ZBTB37, ZC3H12D, ZC3HAV1, ZDHHC17, ZDHHC8, ZDHHC9, ZFAND2B, ZFAND6, ZFP36, ZFYVE1, ZFYVE26, ZFYVE27, ZFYVE9, ZIC1, ZIC3, ZKSCAN4, ZMIZ1, ZMYND11, ZNF142, ZNF18, ZNF207, ZNF217, ZNF263, ZNF268, ZNF280C, ZNF318, ZNF322, ZNF333, ZNF346, ZNF366, ZNF384, ZNF385A, ZNF385D, ZNF410, ZNF496, ZNF609, ZNF697, ZNF79, ZNF839, ZPBP2, ZSCAN9, ZSWIM4, ZXDC, ZZZ3
Column: ijbsv11p0913s1.xls-Target_predict_annotation-Symbol
Caption: miRNAs were predicted with TargetScan and miRanda and 7,844 potential target genes were gained (**Supplementary Table S1**)  Supplementary Table S1  Click here for additional data file

Paper: PMC4495409
